Gene lists read by software from the paper's tables and supplementary files (Rummagene). Names were converted to human gene symbols, whatever the organism studied; row order is not kept.

Genes (8): F9, F7, F10, F2, F8, F5, F3, ATP5PF
Column: 41598_2022_Article_8642.nxml--Female
Caption: ddPCR in collection A, including descriptive statistics, and the CNV values are in Table **3**  Comparison of CNV values detected by ddPCR and qPCR in the collection AReplicateIF1F2F3F4F5F6F7F8F9F10\documentclass[12pt]{minimal} \usepackage{amsmath} \usepackage{wasysym} \usepackage{amsfonts} \usepackage{amssymb} \usepackage{amsbsy} \usepackage{mathrsfs} \usepackage{upgreek} \setlength{\oddsidemargin}{-69pt} \begin{document}$$\overline{{\text x}}$$\end{document}x¯SD

Paper: PMC8931150
